Source: Rummagene, which extracts columns of genes from supplementary tables. Genes are given as human symbols even where the study used another organism, and not in the table's order.

Genes (966): A4GALT, ABHD16A, ABRACL, ABT1, ACADVL, ACAT2, ACBD6, ACOT7, ACP1, ADAM15, ADGRG1, ADH1C, ADH7, ADISSP, ADRM1, ADSL, AGGF1, AGR2, AHCY, AIP, AK2, AKR1A1, AKR1B10, AKR7A2, ALDH3A1, ALDH7A1, ALDOA, ALKBH7, ALOX15, ANAPC11, ANAPC5, ANLN, ANP32B, ANP32E, AP2M1, AP2S1, APEX1, AQP3, AQP5, ARF5, ARF6, ARFRP1, ARHGAP11A, ARL4A, ARL4D, ARL6IP1, ARPC1A, ARPC1B, ARPC2, ASF1B, ASPM, ATAD2, ATAD5, ATP1B3, ATP5F1A, ATP5F1B, ATP5F1C, ATP5F1D, ATP5MC1, ATP5MC2, ATP5MC3, ATP5PB, ATP5PD, ATP5PO, ATXN10, AURKA, AURKB, AVPI1, BAG1, BANF1, BARD1, BAZ1B, BCAM, BCL11A, BCL2L12, BCL7C, BEND5, BEX3, BIRC5, BLOC1S1, BRCA2, BSG, BTF3, BUB1, BUB1B, BUB3, BUD13, C12orf57, C1QBP, C1orf35, CACYBP, CALD1, CALM3, CALML3, CAMLG, CAPG, CAPN1, CARHSP1, CARS2, CBR1, CBX3, CBX5, CCDC34, CCDC90B, CCNA2, CCNB1, CCNB2, CCND1, CCT2, CCT3, CCT4, CCT5, CCT6A, CCT7, CCT8, CD320, CD82, CDC123, CDC20, CDC45, CDC6, CDCA2, CDCA3, CDCA4, CDCA5, CDCA7L, CDH3, CDK1, CDK16, CDK2AP1, CDK4, CDKN2C, CDKN2D, CDKN3, CDT1, CENPA, CENPE, CENPF, CENPH, CENPK, CENPM, CENPN, CENPU, CENPW, CEP15, CEP55, CFL1, CHCHD10, CHCHD2, CHCHD3, CHEK1, CHEK2, CHST9, CHTF18, CKAP2, CKAP2L, CKMT1B, CKS1B, CKS2, CLCA2, CLDN10, CLEC2B, CLMB, CLN6, CLNS1A, CLPTM1, CLSPN, CMAS, CNOT2, COA8, COMMD4, COMTD1, COPE, COPS3, COPS8, COQ2, COX4I1, COX5A, COX5B, COX6B1, COX7B, COX8A, CRBN, CSE1L, CSNK2B, CSTA, CTSB, CTSD, CXCL14, CYBA, CYC1, CYCS, CYP2S1, DAPL1, DBF4, DCK, DCTN2, DCTPP1, DDB2, DDIT4, DDT, DDX39A, DEFB1, DEK, DEPDC1, DGCR6L, DHFR, DIAPH3, DKC1, DLGAP5, DLK2, DNAJC8, DNAJC9, DNMT1, DPYSL3, DSC3, DSP, DTYMK, DUT, E2F8, ECHS1, ECI1, ECT2, EEF1A1, EEF1B2, EEF1D, EEF1G, EEF2, EIF2AK1, EIF2D, EIF2S3, EIF3D, EIF3E, EIF3F, EIF3H, EIF3I, EIF3K, EIF3L, EIF3M, EIF4EBP1, EIF4H, EIF5A, ELOC, ENO1, ENSA, ESCO2, ESD, ESRP1, ETFA, ETFB, ETHE1, EXOSC3, EXOSC8, EZH2, F12, F3, FABP5, FAM107A, FAM111A, FAM111B, FAM162A, FAM3B, FAM3C, FAM3D, FANCD2, FANCI, FAU, FBL, FBLN1, FDPS, FEN1, FERMT1, FGFBP1, FHL2, FIBP, FKBP1A, FKBP3, FKBP4, FKBP5, FMO2, FN3KRP, FOXM1, FOXN3, FRS2, FXYD5, GADD45A, GAPDH, GCHFR, GDI2, GGCT, GGH, GHITM, GINS2, GJB3, GLRX5, GLTP, GLUL, GMNN, GNAI1, GOT1, GOT2, GPAA1, GPC1, GPN3, GPSM2, GPX2, GPX4, GRHPR, GSS, GSTK1, GSTM4, GSTO1, GSTP1, GSTZ1, GTF3A, GTSE1, GUSB, GYPC, H1-1, H1-3, H1-4, H1-5, H2AX, H2AZ1, H2AZ2, H4C3, HADH, HADHA, HADHB, HAUS1, HAUS4, HBB, HCAR2, HDAC1, HDAC2, HDDC2, HEBP2, HELLS, HES1, HES4, HEXB, HEY1, HIGD2A, HINT1, HINT2, HJURP, HLA-A, HMGA1, HMGB1, HMGB2, HMGB3, HMGN1, HMGN2, HMGN5, HMMR, HNRNPA0, HNRNPA1, HNRNPA2B1, HNRNPA3, HNRNPAB, HNRNPC, HNRNPD, HNRNPR, HNRNPUL1, HP1BP3, HRAS, HS3ST1, HSD17B10, HSP90B1, HSPA8, HSPA9, HSPB1, HSPD1, HSPE1, HTATSF1, IDH2, IDH3G, IFI16, IGBP1, IGFBP2, IGFBP3, IGFBP4, IGFBP6, IKBIP, IL33, ILF2, IMMT, IMP3, IMPDH2, INTS10, INTS11, IP6K2, ISLR, ISOC2, ISYNA1, ITGB1BP1, ITGB3BP, ITGB4, ITM2B, JPT1, JUN, JUP, KARS1, KCTD1, KHDRBS1, KIF11, KIF20A, KIF20B, KIF21A, KIF22, KIF23, KIF2C, KIF4A, KIFC1, KLF5, KNL1, KNSTRN, KPNA2, KRT10, KRT13, KRT14, KRT15, KRT16, KRT17, KRT19, KRT5, KRT6A, KRT8, KRTCAP3, LAD1, LAGE3, LARP6, LDHB, LGALS7B, LIME1, LMAN1, LMAN2, LMF2, LMNB1, LMNB2, LMO4, LOC389831, LRRCC1, LSM2, LSM3, LSM4, LSM5, LSM8, LY6D, LY6E, MACROD1, MACROH2A1, MACROH2A2, MAD2L1, MAD2L2, MARCKS, MCM3, MCM5, MCM6, MCM7, MDH1, MDH2, MDK, MEA1, MELK, METTL23, METTL5, METTL9, MGME1, MGST2, MICOS10, MIF, MIS18A, MIS18BP1, MKI67, MKKS, MLF2, MMAB, MMP10, MND1, MPC2, MPG, MRPL11, MRPL12, MRPL13, MRPL18, MRPL21, MRPL28, MRPL37, MRPL51, MRPS12, MRPS15, MRPS16, MRPS26, MSH2, MTCH1, MTERF3, MTFP1, MTFR2, MTG1, MTHFD1, MXD3, MYL6B, MZT1, MZT2A, MZT2B, NAA10, NABP2, NACA, NAP1L1, NAP1L4, NAPRT, NASP, NCAPD2, NCAPD3, NCAPG, NCAPG2, NCAPH, NCOR1, NDC80, NDUFA10, NDUFA11, NDUFA9, NDUFAB1, NDUFB10, NDUFB11, NDUFB5, NDUFB9, NDUFS2, NDUFS3, NDUFS5, NDUFS7, NDUFS8, NDUFV1, NEK2, NENF, NFIA, NFIC, NHERF1, NHP2, NME1, NMU, NOB1, NONO, NOP53, NOP56, NPM1, NPM3, NRM, NSG1, NT5C, NTS, NUCKS1, NUCLEOLIN, NUDT1, NUDT21, NUDT22, NUDT8, NUF2, NUP37, NUSAP1, OAF, OAT, OLA1, ORAI3, ORC6, OXA1L, P4HB, PA2G4, PABPC1, PAFAH1B3, PAGR1, PAICS, PARK7, PARP1, PARP2, PAXX, PBK, PCBP2, PCLAF, PCMT1, PCNA, PDCD4, PDCD5, PDHA1, PDHB, PDIA3, PDIA6, PDLIM1, PERP, PFKL, PFN1, PGAM1, PGK1, PGLS, PHB1, PHB2, PHF19, PHF20L1, PHGDH, PIGT, PIH1D1, PIK3R1, PIMREG, PITX1, PKM, PKMYT1, PKP1, PKP3, PLEKHA5, PLK1, PLP2, POC1A, POLD2, POLD4, POLE4, POLR1D, POLR1E, POLR2E, POLR2G, POP7, POSTN, PPIA, PPIG, PPIH, PPM1G, PPP1CA, PPP1CC, PPP1R13L, PPP1R14B, PPP5C, PRC1, PRDX2, PRDX3, PRIM1, PRKDC, PRKRA, PRMT1, PRPF19, PRPF38B, PRPS2, PRPSAP1, PRRG4, PRSS23, PRXL2A, PSIP1, PSMA2, PSMA4, PSMA7, PSMB1, PSMB5, PSMB7, PSMB8, PSMB9, PSMC3, PSMC4, PSMC5, PSMD14, PSMD2, PSMD4, PSMD7, PSMD8, PSME1, PSME2, PSMG2, PTGES3, PTGR1, PTMA, PTMS, PTN, PTPRZ1, PTTG1, PXMP2, PYCARD, RAB13, RAB34, RACGAP1, RACK1, RAD21, RAD23A, RAD51, RAD51AP1, RAD51C, RAN, RANBP1, RAP1B, RASSF1, RASSF6, RBBP7, RBM3, RBMX, RCC1, RCC2, RCN2, REEP4, RFC2, RFC4, RFC5, RHEB, RHNO1, RHOBTB3, RHOC, RMI2, RNASEH2A, RNASEH2B, RNASEH2C, RND3, RPA1, RPL10, RPL10A, RPL11, RPL12, RPL13, RPL13A, RPL14, RPL15, RPL18, RPL18A, RPL19, RPL22, RPL23A, RPL26, RPL27A, RPL28, RPL29, RPL3, RPL30, RPL32, RPL35, RPL39L, RPL4, RPL41, RPL5, RPL6, RPL7, RPL7A, RPL8, RPL9, RPLP0, RPLP1, RPN2, RPS12, RPS13, RPS14, RPS15, RPS15A, RPS16, RPS17, RPS18, RPS19, RPS2, RPS21, RPS23, RPS24, RPS27A, RPS28, RPS3, RPS3A, RPS4X, RPS5, RPS6, RPS7, RPS8, RPS9, RPSA, RPSA2, RRM1, RRM2, RTRAF, RUSC1, RWDD1, S100A14, S100A16, S100A2, SAC3D1, SACK1D, SAE1, SCCPDH, SDHA, SDHAF3, SEC11A, SEPTIN7, SERBP1, SERINC2, SERPINB13, SERPINB3, SERPINB4, SERPINB5, SERPINF1, SET, SF3A2, SFN, SGO1, SGO2, SHMT2, SIVA1, SKA2, SLBP, SLC1A5, SLC25A11, SLC25A3, SLC25A39, SLC25A5, SLC25A6, SLC2A1, SLITRK6, SMARCC1, SMC1A, SMC2, SMC3, SMC4, SMIM15, SMS, SNAI2, SNCA, SNF8, SNRNP25, SNRNP40, SNRPA, SNRPA1, SNRPB, SNRPD1, SNRPE, SNRPF, SNRPG, SOD1, SOX15, SOX2, SPC25, SPRY1, SRM, SRP9, SRSF2, SRSF3, SRSF9, SSBP1, SSRP1, ST6GALNAC1, STAT1, STMN1, STOML2, STRAP, SUCLG1, SULT2B1, SUMO2, SUMO3, SUN2, SUPT16H, SYPL1, SYTL1, TACC3, TACSTD2, TALDO1, TCEAL2, TCF19, TCF4, TCP1, TECR, TERF1, TEX264, TEX30, TFDP1, THOC3, TIMM10, TIMM13, TIMMDC1, TIMP1, TK1, TKT, TMEM106C, TMEM123, TMEM14A, TMEM14C, TMEM237, TMEM54, TMPO, TMX1, TNC, TNFSF10, TOMM22, TOMM40, TOMM5, TOP2A, TP53, TP53I13, TP63, TPGS2, TPI1, TPM2, TPR, TPRKB, TPX2, TRAP1, TREX1, TRIM29, TRIM59, TRIM7, TRIP13, TRIP6, TRIR, TROAP, TSC22D3, TSEN34, TSHZ2, TSKU, TSPO, TSR3, TTK, TUBA1B, TUBA1C, TUBA4A, TUBB, TUBG1, TUFM, TXN, TXN2, TXNIP, TXNL1, TYMS, UACA, UBA2, UBA52, UBAC1, UBE2C, UBE2D2, UBE2E3, UBE2I, UBE2S, UBE2T, UBE2V2, UCHL3, UCHL5, UFD1, UGP2, UHRF1, UPF3A, UPK1B, UQCC2, UQCC3, UQCRC1, UQCRC2, UQCRFS1, UQCRH, USP1, UXT, VDAC1, VDAC2, VDAC3, VPS29, VRK1, WASF2, WIPI1, XRCC5, XRCC6, YBX1, YEATS4, YWHAB, YWHAH, YWHAQ, ZDHHC12, ZFYVE21, ZNF43, ZNF581, ZNF703, ZNF706, ZWINT
Column: NIHMS1624031-supplement-1624031_Supp_Tab4.xlsx-Cluster_7-Proliferating_Basal
Caption: SCN7A and glutamate receptor GRIA1 suggest alveolar fibroblasts are excitable cells with glutamatergic input (**Supplementary Table 4**)

Genes (633): A4GALT, ABCA13, ABHD11, ABRACL, ACTG1, ADAM15, ADGRF1, ADH1C, ADH7, ADORA2B, AGR2, AK2, AKR1A1, AKR1C1, AKR1C3, ALCAM, ALDH1A1, ALDH2, ALDOA, ALG3, ALKBH7, ALOX15, ALPL, AMN, ANAPC11, ANTKMT, ANXA1, ANXA11, ANXA2, AP1M2, AP2M1, AP2S1, APIP, AQP3, AQP5, ARF4, ARFIP2, ARL1, ARPC1B, ARPC3, ASS1, ATOX1, ATP12A, ATP1B1, ATP2C2, ATP5F1A, ATP5F1B, ATP5F1C, ATP5F1D, ATP5MC1, ATP5MC2, ATP5MC3, ATP5PB, ATP5PD, ATP5PF, ATP5PO, ATP6V0B, ATP6V1B1, ATP6V1G1, AURKAIP1, AUTS2, B3GNT3, B4GALT4, B4GALT5, BACE2, BAG1, BBLN, BCAS1, BICDL2, BIK, BLOC1S1, BMPR1B, BPIFA1, BPIFB1, BZW1, C12orf57, C19orf33, C1QBP, C1orf122, C3, C9orf152, CALML4, CALR, CAMK1D, CAP1, CAPN1, CAPN13, CAPNS1, CAPZB, CARHSP1, CCDC167, CCDC186, CCND1, CCNO, CD24, CD63, CD82, CD9, CDC20B, CDC42EP5, CDH26, CDK1, CEACAM5, CEACAM6, CFB, CFL1, CHCHD2, CHL1, CHMP1B, CHMP2A, CHMP4A, CHMP4B, CHP2, CHST9, CISD2, CLCA2, CLDN10, CLDN3, CLDN7, CLIC1, CLINT1, CLTA, CLTB, CMAS, CMPK1, CNPY2, COMTD1, COPB2, COPE, CORO1B, COX4I1, COX5A, COX5B, COX6B1, COX7A2, COX7B, COXFA4L3, CP, CRABP2, CRACR2B, CREB3L1, CREB3L4, CRELD2, CRIP2, CRYM, CSNK1A1, CST1, CST3, CSTA, CSTB, CTNNA1, CTSB, CTSC, CTSD, CXCL1, CXCL14, CXCL17, CXCL6, CYB561D2, CYBA, CYC1, CYP2A13, CYP2B6, CYP2F1, CYP2J2, DDIT4, DECR1, DHRS9, DMAC1, DNAJC12, DNAJC3, DPYSL3, DTX2, DUT, ECE1, ECHS1, EDF1, EEF1D, EEF1G, EFHD2, EHF, EID1, EIF3F, EIF3K, EIF6, ELAPOR1, ELF3, EPN3, EPS8L1, ERN2, ETHE1, F3, FAM114A1, FAM162A, FAM3B, FAM3C, FAM3D, FBXW5, FGFBP1, FIBP, FKBP11, FKBP2, FKBP3, FOXA1, FUT2, FUT3, FUT6, FXYD3, GABRP, GALE, GALNT12, GALNT6, GALNT7, GAPDH, GCHFR, GDI2, GFUS, GGT6, GIPC1, GLIPR2, GLRX, GLYATL2, GMDS, GNA15, GNAS, GNE, GOLM1, GPAA1, GPX1, GPX8, GRAMD2B, GRHPR, GRN, GSN, GSTA1, GSTK1, GSTP1, GSTZ1, GTF3C6, GUK1, H2AJ, H2AZ1, H2AZ2, HDAC1, HDHD3, HDLBP, HEBP2, HES1, HES4, HES6, HEY1, HINT1, HLA-A, HLA-C, HMGA1, HMGB3, HMGN1, HNRNPA2B1, HS3ST1, HSD17B10, HSP90B1, HSPA5, IDH1, IDH2, IDH3G, IFI16, IGFBP3, ISOC2, ITLN1, ITPA, JPT1, JTB, KCNE3, KDELR2, KIF5B, KLF3, KLF4, KLF5, KLHDC2, KRT18, KRT19, KRT23, KRT4, KRT7, KRT8, LAMTOR2, LCN2, LGALS3, LGALS9, LIMA1, LIME1, LMAN2, LMO4, LMTK3, LPCAT4, LPP, LRP10, LRRC26, LY6E, LYNX1, LYPD2, MACROH2A1, MAGED1, MAGED2, MAL2, MAN1A2, MANF, MARCKSL1, MB, MCRIP2, MCTS1, MDH2, MDK, MESP1, METTL9, MGST1, MGST2, MIA2, MICOS10, MIEN1, MISP, MRPL12, MRPL13, MRPL27, MRPL41, MRPL51, MRPS12, MRPS16, MRPS34, MS4A8, MSLN, MSMB, MTCH2, MTFP1, MUC16, MUC20, MUC4, MUC5AC, MUC5B, MVP, MYDGF, MYH14, MYL12B, MZT2A, MZT2B, NANS, NAPRT, NDFIP1, NDRG2, NDUFA10, NDUFA13, NDUFA8, NDUFA9, NDUFB10, NDUFB2, NDUFB3, NDUFB7, NDUFB8, NDUFC2, NDUFS2, NDUFS3, NDUFS6, NDUFS7, NDUFS8, NDUFV1, NDUFV2, NECTIN4, NHERF1, NHERF2, NHP2, NIBAN1, NPDC1, NR2F6, NTHL1, NTS, NUCB2, NUDT22, NUDT8, OAS1, OAT, OSTC, P4HB, PAFAH1B3, PAM, PAQR4, PAX9, PDHB, PDIA3, PDIA4, PDIA6, PDLIM5, PERP, PFN1, PGD, PGLS, PHB1, PIGR, PIGT, PITX1, PKIB, PKM, PLA2G10, PLAAT4, PLAC8, PLCB4, PLEKHA5, PLEKHS1, PLPP2, PNPLA2, PODXL, POLD4, POMP, POR, PPA2, PPCS, PPDPF, PPIB, PPIC, PPP1CA, PPP1R14B, PPP4C, PRDX1, PRDX2, PRDX4, PRR15, PRSS22, PRSS23, PSCA, PSMA3, PSMA4, PSMA5, PSMA7, PSMB1, PSMB10, PSMB3, PSMB6, PSMB7, PSMB8, PSMC3, PSMC4, PSMC5, PSMD7, PSME1, PSME2, PTGES, PTMA, PTN, PTPN3, PTS, PYCARD, QSOX1, RAB11A, RAB13, RAB25, RAB2A, RAC1, RALBP1, RAMP1, RBM3, RDH10, REEP3, RER1, RFK, RHBDD3, RHOC, RHOV, RND3, RNF7, RNPEP, RPL18A, RPL28, RPLP0, RPN2, RPS2, RPSA, RRBP1, RTCB, RTRAF, S100A11, S100A13, S100A14, S100A16, S100A6, S100P, SACK1D, SANBR, SAT1, SCAND1, SCNN1A, SCNN1B, SCP2, SDF2L1, SEC13, SERF2, SERINC2, SERPINB11, SERPINB2, SERPINB3, SERPINB4, SERPINB6, SGSM3, SH3GLB1, SIL1, SLC12A2, SLC15A2, SLC16A3, SLC25A3, SLC25A39, SLC25A5, SLC25A6, SLC26A2, SLC27A2, SLC31A1, SLC44A4, SLC4A11, SLC4A4, SLC51A, SLC5A8, SLC6A14, SLPI, SMAP1, SMARCC1, SMIM14, SMIM31, SMS, SNF8, SNRPD1, SORD, SORL1, SOX2, SPCS1, SPDEF, SPINT1, SPINT2, SPON2, SRD5A3, SRM, SRP14, SRPX2, SRSF9, SSR4, ST14, ST6GAL1, ST6GALNAC1, STAP2, STARD10, STEAP1, STOML2, STX10, STXBP6, SYBU, SYNGR2, SYTL2, TACSTD2, TALDO1, TCEA3, TCF4, TCN2, TEX264, TFF1, TFF3, TGM2, TIMM13, TIMM8B, TIMP1, TLE5, TM9SF3, TMED10, TMED2, TMED3, TMEM160, TMEM205, TMEM208, TMEM50A, TMEM54, TMEM59, TMOD3, TMPRSS4, TMSB10, TNFRSF14, TNFSF10, TOB1, TP53I3, TPI1, TPM1, TRADD, TRAPPC5, TRIM16, TRIM2, TRIM7, TRIP6, TSHZ2, TSPAN1, TSPAN6, TSPAN8, TSPO, TUBA1B, TUFM, TXN, TXNL1, TXNL4A, UAP1, UBD, UBXN4, UCP2, UFD1, UGP2, UNC93B1, UPK1B, UQCC2, UQCRC1, UQCRC2, UQCRFS1, UQCRH, UQCRQ, UROS, VAMP8, VDAC1, VDAC2, VILL, VMO1, VSIG2, VTCN1, WFDC2, WNK2, XBP1, XRCC5, YBX1, YIF1A, YWHAB, ZDHHC12, ZG16B, ZNF428
Column: NIHMS1624031-supplement-1624031_Supp_Tab4.xlsx-Cluster_8-Goblet
Caption: SCN7A and glutamate receptor GRIA1 suggest alveolar fibroblasts are excitable cells with glutamatergic input (**Supplementary Table 4**)

Genes (1724): A4GALT, AACS, AARS1, AARS2, ABCA13, ABCA7, ABCB7, ABCC3, ABHD10, ABHD12, ABHD4, ABHD5, ACAD8, ACADSB, ACADVL, ACAT2, ACO1, ACOT9, ACP2, ACSL3, ACSL5, ACSS2, ACTR2, ACTR3, ACTR3B, ACVR1, ACY3, ADAM28, ADAM8, ADAM9, ADAR, ADAT1, ADGRF1, ADI1, ADM, ADPGK, AFTPH, AGA, AGFG1, AGPAT1, AGPS, AGR2, AGTPBP1, AHCYL2, AIF1L, AIFM1, AIFM2, AIMP2, AK2, AK4, AKAP11, AKAP12, AKR1C1, AKR1C2, AKR1C3, ALDH16A1, ALDH18A1, ALDH1A3, ALDH2, ALDH3B2, ALG12, ALG2, ALG3, ALG5, AMBRA1, AMFR, AMPD2, AMPD3, ANAPC10, ANKRD13C, ANKRD28, ANKRD36B, ANKRD36C, ANO1, ANPEP, ANTKMT, ANTXR1, ANXA1, AOC1, AP1B1, AP3M1, AP4B1, AP5B1, APEX2, API5, APOBEC3G, APOD, AR, ARAF, ARCN1, AREL1, ARF3, ARF4, ARFGAP1, ARFGAP3, ARFGEF2, ARFGEF3, ARFIP2, ARHGAP26, ARHGAP32, ARHGDIB, ARHGEF10L, ARL1, ARL5B, ARMCX3, ARPC3, ARRDC3, ARSB, ARSG, ASB1, ASCC3, ASS1, ATAD3A, ATF2, ATF4, ATF5, ATG101, ATG13, ATG2A, ATG4A, ATG5, ATG7, ATP10B, ATP11B, ATP12A, ATP13A1, ATP13A2, ATP5F1A, ATP6V1C1, ATP7B, ATP8B1, ATR, ATXN10, AUH, AUP1, AXIN2, AZGP1, B3GALT6, B3GNT3, B3GNT6, B4GALNT3, B4GALT2, B4GALT4, B4GALT7, BACE2, BAHCC1, BAIAP2L1, BATF, BATF2, BCAP29, BCAS1, BCAS2, BCKDK, BCL2A1, BCL2L12, BCL2L2, BCL3, BCL9L, BDKRB2, BET1, BET1L, BEX5, BHLHE40, BICDL2, BID, BIK, BIRC3, BIRC6, BMAL2, BMS1, BPIFA1, BPIFA2, BPIFB1, BPIFB2, BPNT2, BRD1, BRPF1, BRPF3, BSPRY, BST2, BTN2A2, BTN3A1, BYSL, BZW1, C16orf89, C19orf25, C1GALT1, C1orf115, C1orf53, C21orf91, C2orf42, C3, C3orf38, C4BPB, C5orf22, C6orf120, CA13, CAB39L, CALU, CAMTA2, CAND1, CANT1, CAPN13, CAPN15, CAPN5, CAPN8, CAPRIN1, CAPRIN2, CARD11, CARHSP1, CARS1, CASP3, CASP7, CBR3, CCAR1, CCDC120, CCDC124, CCDC149, CCDC167, CCDC88B, CCDC93, CCL2, CCL20, CCL22, CCL28, CCNC, CCNG2, CCNJL, CCNO, CCT3, CD14, CD2AP, CD55, CD74, CD82, CDC26, CDC42EP1, CDC42SE1, CDK16, CEACAM1, CEBPZ, CENPV, CEP68, CEP83, CEP85L, CERK, CFH, CFI, CFTR, CHD2, CHD7, CHI3L1, CHL1, CHMP1B, CHMP7, CHP2, CHPF, CHPF2, CHPT1, CHRAC1, CHST15, CHST4, CIITA, CKAP4, CLCF1, CLDN10, CLDN12, CLEC2B, CLIC4, CLIC6, CLINT1, CLK3, CLPB, CLU, CMAS, CMPK1, CNDP2, CNN3, CNOT1, CNOT12, CNOT8, COG3, COL18A1, COL9A2, COMMD7, COMTD1, COPB2, COPG1, COPS7B, COQ10B, COQ2, CORO2A, COX15, COXFA4L3, CP, CPD, CRABP2, CRACR2A, CRACR2B, CRADD, CRAMP1, CRAT, CREB3L2, CREB3L4, CREBRF, CRELD2, CREM, CRISP3, CRYBG1, CSF1, CSF3, CSGALNACT1, CST3, CSTB, CSTF2, CTDNEP1, CTDP1, CTNNB1, CTNND1, CTNS, CTPS1, CTPS2, CTR9, CTSB, CTSC, CUL2, CUL9, CX3CL1, CXCL1, CXCL16, CXCL17, CXCL2, CXCL3, CXCL6, CXCL8, CYB561D2, CYBA, CYBRD1, CYLD, CYP2A6, CYP2F1, CYP2J2, CYP4X1, CYP7B1, CYREN, DAP, DAP3, DAPP1, DAZAP1, DBNDD1, DBNL, DBT, DCAF1, DCAF6, DCUN1D4, DDX19A, DDX50, DEFB1, DENND2D, DEPDC5, DERL1, DERL2, DESI1, DGKA, DHCR7, DHDDS, DHRS9, DHX58, DHX8, DIAPH1, DIMT1, DLD, DLG3, DLGAP4, DNAAF2, DNAAF5, DNAJB11, DNAJB9, DNAJC10, DNAJC12, DNAJC15, DNAJC17, DNAJC25, DNAJC3, DNAJC5, DOCK4, DOLPP1, DONSON, DOP1A, DPAGT1, DPP3, DPYD, DROSHA, DTX2, DTX4, DUS1L, DUS3L, DUSP2, DUSP23, DUSP4, DUSP5, DYNC1I2, DYNLL2, E2F3, EAF2, ECE1, ECHS1, EEF1A1, EEF1AKMT3, EEF1AKMT4, EFHD1, EFL1, EFNA5, EFNB1, EGLN1, EGLN3, EHD4, EHF, EI24, EIF2A, EIF2AK3, EIF3A, EIF3B, EIF3J, EIF4G1, EIF6, ELK1, ELL2, ELP2, ELP5, EML3, EML4, ENDOD1, ENTPD3, ENTPD4, ENTPD5, ENTR1, EPB41, EPHA4, EPHB2, EPHB4, EPHX3, EPRS1, EPS8, EPS8L1, EPSTI1, ERAP2, ERGIC2, ERN2, ERO1A, ESF1, ESRRA, ESS2, ETFBKMT, ETV6, EVA1C, EXOC2, EXOC3, EXOSC10, EXT1, EYA2, F2RL1, FA2H, FAAH2, FADD, FAM114A1, FAM168B, FAM241B, FAM3C, FAM3D, FANCD2, FARSA, FASTK, FASTKD1, FASTKD2, FASTKD4, FASTKD5, FBXL4, FBXO21, FBXO28, FBXO34, FBXO6, FBXW11, FBXW4, FBXW5, FBXW8, FCGBP, FDFT1, FDPS, FEN1, FGD2, FGFR2, FHIP1B, FIG4, FKBP11, FKBP14, FKBP15, FMOD, FMR1, FNBP1, FNDC3B, FNTB, FOXRED1, FPGS, FRAT1, FRMD8, FRY, FSTL1, FTSJ1, FTSJ3, FUBP1, FUCA2, FUOM, FUT2, FUT3, FUT6, FUT8, FZD8, G3BP1, G3BP2, GADD45A, GAK, GALE, GALNT1, GALNT14, GALNT2, GALNT3, GALNT6, GALNT7, GAPDH, GATD1, GBF1, GBP2, GBP4, GCC1, GCDH, GCH1, GCLC, GCNT3, GDAP2, GEMIN5, GEMIN8, GEN1, GFM1, GFPT1, GGNBP2, GGT5, GJB2, GK, GLIPR2, GLRX, GLUD1, GLUL, GMDS, GMIP, GMPPA, GMPPB, GNA15, GNAI1, GNE, GNL3, GNPNAT1, GNPTAB, GNS, GOLGA4, GOLM1, GOLPH3, GOLT1B, GORASP2, GOSR2, GOT2, GPAA1, GPBP1L1, GPCPD1, GPR107, GPR157, GPRC5C, GPX3, GPX8, GRAMD2B, GRK6, GSDMB, GSS, GSTA1, GTF2A1, GTF3A, GTF3C5, GTF3C6, GTPBP1, GTPBP10, GTPBP3, GYG1, H1-4, H2AC20, H6PD, HAPLN3, HCAR3, HCCS, HCFC2, HDAC1, HDAC9, HDDC2, HDLBP, HEATR1, HERC6, HERPUD1, HES4, HEXB, HGD, HID1, HILPDA, HIP1R, HIPK2, HK2, HLA-B, HLA-DMB, HLA-DQA1, HLA-DQB1, HLA-DRA, HLA-DRB1, HLA-DRB4, HLA-DRB5, HM13, HMBS, HMGA1, HMGB3, HMGXB3, HMGXB4, HNF4G, HNMT, HOMEZ, HP, HPS1, HPSE, HS3ST1, HS3ST3B1, HS6ST1, HSD17B2, HSH2D, HSPA5, HUWE1, IARS1, ICA1, IDE, IDH1, IDH3A, IDH3G, IDO1, IDUA, IFI16, IFI35, IFI44, IFI44L, IFIH1, IFIT5, IFITM1, IFNAR1, IFNGR1, IFNGR2, IFRD2, IGFBP3, IKBKE, IL17C, IL1RAP, IL6, ILDR1, ILF2, IMP4, IMPDH1, INAVA, INPP4B, INSR, INTS1, INTS10, IPO9, IQGAP2, IRAK1, IRAK2, IRAK3, IRS2, ISG15, ISG20, ITGB2, ITPR2, IVNS1ABP, JMJD1C, JUP, KARS1, KCNK1, KCNK5, KCNK6, KCNQ1, KCNQ3, KCTD14, KCTD3, KCTD5, KDELR2, KDELR3, KDM1A, KDM5D, KDM6B, KDM7A, KDR, KIAA1217, KIAA1958, KICS2, KIF13B, KITLG, KLC2, KLF2, KLF4, KLHDC4, KLHL2, KLHL23, KLHL25, KLHL5, KLK10, KLK11, KLK12, KLK13, KLK14, KMT2C, KNOP1, KPNA2, KRABD4, KRT4, KRT6B, KRT7, KSR1, KTI12, KYAT3, KYNU, L3MBTL2, LACTB, LAG3, LAMC1, LAMP2, LARGE1, LARP1, LARP1B, LARP4, LARS2, LCN2, LDHA, LDLRAD4, LDOC1, LGALS3, LGALS3BP, LGALS9, LGALS9B, LHFPL2, LIF, LIMA1, LIMD2, LIPA, LITAF, LMBR1, LMF1, LMF2, LNX1, LOC102724023, LONP1, LOX, LOXL2, LPAR1, LRG1, LRP5, LRRC1, LRRC26, LRRC28, LRRC59, LRRC8B, LRRN1, LTBP1, LTF, LXN, LY6E, LY6K, LY96, LYN, LYPD3, LYPD6B, LYZ, MACC1, MAEA, MAGED1, MAGOHB, MAIP1, MAK16, MAN2A1, MANF, MAP2K1, MAP2K3, MAP3K5, MAP4K5, MAPK6, MAPK7, MAPK8, MAPK9, MAPKAP1, MAPRE1, MARCHF3, MARCKSL1, MAST2, MAST4, MAT2A, MATCAP1, MBD1, MBD2, MBD5, MBOAT7, MCCC2, MCM3, MCRS1, MCTP1, MDFIC, MDK, ME1, ME3, MED12, MED24, MEIS1, MEN1, MESP1, METTL1, METTL13, METTL22, METTL2A, METTL4, METTL8, MGAT1, MGST1, MIA2, MIA3, MICALL2, MID2, MIEF1, MIER3, MIOS, MIPOL1, MISP, MKRN1, MLH1, MLH3, MMP14, MMP7, MOCOS, MON1A, MON2, MORC2, MOV10, MPC2, MPHOSPH6, MPI, MPV17L2, MPZL1, MR1, MRGBP, MRPL15, MRPL3, MRPL30, MRPL46, MRPS18A, MRPS22, MRPS27, MRS2, MRTFA, MSI2, MSLN, MSMB, MSTO1, MTA3, MTAP, MTCL2, MTF1, MTFP1, MTFR1, MTHFD2, MTHFD2L, MTMR12, MTNAP1, MTO1, MTOR, MTPAP, MTREX, MTRF1L, MTUS1, MUC1, MUC13, MUC16, MUC4, MUC5B, MUCL1, MX1, MX2, MYDGF, MYO5C, MYSM1, NAA16, NAA25, NAA50, NAALADL2, NAB1, NACC2, NAGK, NAIF1, NAMPT, NANS, NAT10, NBPF11, NBPF26, NCCRP1, NCK1, NCK2, NCMAP, NCOA1, NCOA7, NDRG1, NDRG2, NDUFV2, NECAP1, NECTIN2, NECTIN4, NEDD1, NEK2, NEK6, NELFCD, NEMP2, NFATC1, NFKB1, NFKBIZ, NFX1, NFXL1, NFYC, NGLY1, NHERF2, NHSL3, NIBAN1, NIN, NIPA2, NIPAL1, NKAPD1, NKX3-1, NLE1, NLN, NMD3, NNMT, NOC4L, NOL11, NOL8, NONO, NOP14, NOP16, NPAS2, NPLOC4, NR2C1, NR4A1, NR4A2, NRAS, NRIP1, NRP1, NRP2, NRXN3, NSUN3, NT5C2, NTN1, NTS, NUB1, NUCB2, NUP188, NUP54, NUP88, NUP98, NUS1, OAS1, OAS2, OAS3, OAT, OBI1, OPHN1, OPN1SW, OPTN, OSBPL10, OSBPL2, OSGEP, OSMR, OSTC, OXA1L, OXCT1, P2RY6, P4HA1, P4HB, PABPC1, PACSIN2, PAEP, PAG1, PAIP1, PAK1, PALLD, PAM, PAN3, PAQR4, PARD6A, PARM1, PARP10, PARP4, PARP6, PARP8, PATL1, PAXIP1, PCBP1, PCDH7, PCGF3, PCNX3, PDE10A, PDE8A, PDE8B, PDE9A, PDF, PDHB, PDIA3, PDIA4, PDIA6, PDLIM1, PDLIM4, PDLIM5, PDP1, PDS5A, PDSS2, PDXDC1, PDZD8, PDZK1IP1, PEA15, PECAM1, PELO, PEX2, PFKL, PFKM, PFKP, PGAP3, PGAP6, PGD, PGGHG, PGK1, PGLYRP4, PGM2L1, PGM3, PGP, PGPEP1, PHETA1, PHF12, PHF20L1, PHF8, PHIP, PHTF2, PI3, PI4KB, PICK1, PID1, PIGH, PIGL, PIGM, PIGR, PIGV, PIK3R3, PIP, PIP4K2C, PIP5K1B, PITPNB, PITPNC1, PKM, PKNOX1, PKP2, PKP4, PLAA, PLAAT4, PLAU, PLAUR, PLEK2, PLEKHA7, PLEKHF1, PLEKHF2, PLEKHG2, PLEKHG4B, PLEKHS1, PLK2, PLOD2, PLPP2, PMAIP1, PML, PMM2, PNO1, PNPLA8, POC1B, PODXL, POFUT1, POLB, POLDIP2, POLE4, POLR3D, POMGNT1, PORCN, POT1, POU2AF1, POU2F1, POU5F2, PPARGC1B, PPAT, PPFIA1, PPIC, PPIP5K1, PPP1R12C, PPP2R2A, PPP2R5D, PPP4R3A, PPP6R2, PPTC7, PRDM1, PRDM4, PRDM8, PREB, PRELID1, PRKAA2, PRKCA, PRKCB, PRKCSH, PRKRIP1, PRMT6, PROM1, PROM2, PRR14L, PRR5L, PRRX2, PSAP, PSCA, PSMB10, PSMD7, PSME3, PSTPIP2, PTGES, PTN, PTP4A2, PTPN18, PTRH2, PUM3, PUS1, PUS10, PVR, PYCR1, PYROXD1, QRSL1, QTMAN, QTRT2, R3HDM4, RAB1A, RAB24, RAB27B, RAB34, RAB35, RAB5IF, RAB8A, RABGGTB, RAD51B, RAF1, RAI14, RALGDS, RAMP1, RAN, RANGAP1, RAP1B, RAP2C, RAPGEF1, RAPGEF6, RARB, RARRES1, RARRES2, RASD1, RASEF, RASL11A, RB1, RBBP9, RBM10, RBM18, RBM3, RBM33, RBM47, RBPMS, RC3H2, RCBTB2, RCC1, RCN1, RDH10, RDH11, REEP3, REEP6, RER1, RFK, RFNG, RFX5, RFXANK, RGS10, RGS19, RHBDD1, RHBDD3, RHBDF1, RHBDL2, RHOB, RHOC, RHOQ, RHOV, RIMS1, RIOX1, RIOX2, RIPK1, RIPK2, RNASEK, RND3, RNF113A, RNF123, RNF141, RNF183, RNF19B, RNF20, RNF4, RNLS, RNPEPL1, ROBO3, RORC, RPL18A, RPL39L, RPL4, RPL7, RPL9, RPN1, RPN2, RPRD1B, RPS6KA5, RPS6KB1, RPS6KB2, RRAGD, RRBP1, RSU1, RTCA, RUNX2, RUSC1, RUSF1, RWDD2A, S100A16, S100A9, S100P, S1PR2, SAA1, SAA2, SAA4, SACK1A, SACK1F, SAE1, SAMD10, SAMD12, SAMD9, SAMD9L, SAMHD1, SAP130, SAR1B, SART1, SASS6, SAT1, SAV1, SAYSD1, SCAF4, SCARA3, SCFD2, SCGB1A1, SCGB3A1, SCMH1, SCNN1B, SCNN1G, SCPEP1, SDAD1, SDC4, SDCBP, SDCBP2, SDF2L1, SDK1, SDR42E1, SEC13, SEC14L2, SEC16A, SEC23B, SEC23IP, SEC24A, SEC24D, SEC31A, SEC61A1, SECTM1, SEL1L3, SELENOK, SELENOM, SELENOS, SELENOT, SEMA3C, SERINC2, SERPINA1, SERPINA3, SERPINB1, SERPINB3, SERPINB4, SERPINB7, SERPINB8, SERPINB9, SERPINF1, SERPING1, SERPINI1, SF3A1, SF3B3, SFRP2, SFXN4, SGK1, SGPP2, SGTA, SH3BGRL2, SH3BP2, SH3BP4, SH3D19, SH3GLB1, SH3PXD2B, SH3TC1, SH3YL1, SHC1, SHMT2, SIAE, SIPA1L2, SIX4, SLC10A7, SLC11A2, SLC12A2, SLC12A7, SLC12A8, SLC15A2, SLC15A3, SLC16A3, SLC17A5, SLC18B1, SLC24A3, SLC25A12, SLC25A18, SLC25A33, SLC25A37, SLC25A38, SLC25A39, SLC26A2, SLC26A4, SLC28A3, SLC2A1, SLC2A10, SLC30A1, SLC30A4, SLC30A7, SLC31A1, SLC35A3, SLC35A4, SLC35B1, SLC35C1, SLC38A12, SLC38A5, SLC39A14, SLC39A6, SLC43A2, SLC43A3, SLC44A2, SLC46A3, SLC49A3, SLC4A11, SLC4A4, SLC50A1, SLC51A, SLC5A1, SLC5A5, SLC5A8, SLC6A14, SLC6A20, SLC7A1, SLC7A2, SLC7A5, SLC8B1, SLC9A7, SLCO2A1, SLF2, SLFN5, SLMAP, SLPI, SMAD3, SMAP2, SMARCAL1, SMCO4, SMIM12, SMIM13, SMIM31, SMOX, SMPDL3A, SMPDL3B, SMYD5, SNCAIP, SND1, SNN, SNRNP200, SNRPA1, SNTA1, SNX16, SNX33, SNX8, SNX9, SOCS1, SOCS6, SOD2, SORD, SORL1, SOX9, SP110, SP140L, SPART, SPATA13, SPATA2, SPATA20, SPCS2, SPDEF, SPECC1, SPG21, SPINT1, SPNS2, SPTLC3, SQOR, SRA1, SRBD1, SRD5A3, SREBF1, SRGAP1, SRP54, SRPK1, SRPRA, SRPRB, SSR3, ST14, ST3GAL1, ST6GAL1, ST6GALNAC1, ST8SIA4, STAP2, STARD3, STAT5A, STEAP1, STEAP3, STEAP4, STK24, STK39, STOML2, STS, STT3A, STT3B, STX10, STX18, STX5, STYX, SUCLA2, SUCO, SULF1, SUPT20H, SUPT5H, SUPT6H, SUPV3L1, SUSD4, SYNGR1, SYNGR2, SYNJ2, SYVN1, SZRD1, TACO1, TAF11, TAF2, TAF5L, TAPBPL, TARS1, TBC1D1, TBC1D16, TBC1D23, TBC1D30, TBC1D8B, TBCD, TBL1X, TBL2, TCAIM, TCIM, TCIRG1, TCN1, TCTA, TEAD2, TECPR1, TENT2, TENT5C, TET2, TEX261, TF, TFAP2A, TFDP1, TFG, TFPI2, TGDS, TGFBR1, TGM2, THOC1, THRB, THTPA, TIMM17A, TIMM21, TIMP1, TK1, TLE1, TLL1, TLNRD1, TLR2, TLR3, TLR5, TM9SF4, TMC4, TMC5, TMC6, TMED10, TMED2, TMED3, TMEM120A, TMEM140, TMEM150A, TMEM163, TMEM165, TMEM183A, TMEM184A, TMEM214, TMEM216, TMEM263, TMEM267, TMEM45A, TMEM51, TMEM63A, TMEM71, TMEM92, TMPRSS3, TMPRSS4, TMSB4Y, TMTC2, TNFAIP2, TNFRSF10A, TNFRSF1B, TNFRSF21, TNFSF10, TNFSF14, TNIP1, TNIP2, TNIP3, TOM1, TOMM70, TOR1A, TOR1B, TOX3, TP53INP1, TP53INP2, TP53RK, TPCN1, TPD52L1, TPD52L2, TPI1, TPM1, TRAF2, TRAF3, TRAF6, TRIB2, TRIM14, TRIM22, TRIM28, TRIM4, TRIM44, TRIO, TRIP12, TRIQK, TRNT1, TSC22D3, TSLIG3A, TSPAN11, TSPAN8, TSPYL2, TTC27, TTC39A, TTC39B, TTC9, TTLL12, TUBA1C, TUBB2A, TUBG1, TUFT1, TULP4, TXNDC9, TXNRD1, TYK2, TYMP, UACA, UAP1, UBA1, UBAC2, UBALD1, UBAP2, UBE2F, UBE2J1, UBE2L6, UBE2O, UBE3C, UBQLN1, UCK2, UGGT1, UGP2, UMPS, URB1, USB1, USF1, USO1, USP42, USP43, USP45, USP5, USP9Y, UTP14A, VAMP5, VCP, VILL, VIM, VMO1, VNN1, VNN2, VPS18, VPS50, VPS54, VSTM2L, VTCN1, VWA2, VWA5A, VWA8, WARS1, WASHC5, WBP1L, WDFY3, WDR1, WDR12, WDR45, WDR45B, WDR55, WDR77, WDR81, WEE1, WFDC2, WIPI1, WNK2, WTAP, XAB2, XAF1, XBP1, XDH, XPNPEP1, XPO6, XPOT, XPR1, YIPF1, YIPF2, YKT6, ZBTB38, ZBTB7B, ZBTB7C, ZC3H12A, ZC3H12C, ZC3H18, ZC3H3, ZCCHC4, ZCCHC8, ZDHHC6, ZFAND3, ZFP91, ZFYVE27, ZHX2, ZMYM4, ZNF124, ZNF143, ZNF189, ZNF202, ZNF226, ZNF263, ZNF274, ZNF275, ZNF28, ZNF292, ZNF32, ZNF394, ZNF407, ZNF428, ZNF460, ZNF468, ZNF532, ZNF580, ZNF586, ZNF609, ZNF611, ZNF621, ZNF627, ZNF66, ZNF675, ZNF691, ZNF749, ZNF785, ZNF827, ZNF844, ZNFX1, ZNG1B, ZSCAN16, ZSCAN25, ZSCAN5A, ZSWIM8, ZW10, ZXDB
Column: NIHMS1624031-supplement-1624031_Supp_Tab4.xlsx-Cluster_8_SS2-Goblet
Caption: SCN7A and glutamate receptor GRIA1 suggest alveolar fibroblasts are excitable cells with glutamatergic input (**Supplementary Table 4**)

Genes (124): ADAM28, ADM, AKR1C1, AKR1C2, ALDH1A3, ANKRD36C, ANPEP, ASS1, ATP12A, AZGP1, BACE2, BID, BPIFA1, BPIFB1, C3, CBR3, CCL2, CCL20, CDC42EP5, CFB, CLU, COXFA4L3, CP, CPD, CRISP3, CRYM, CSF3, CSTB, CTSB, CTSC, CX3CL1, CXCL1, CXCL10, CXCL3, CXCL6, CXCL8, CYP2F1, DEFB4A, DUSP23, DUSP5, ERO1A, FCGBP, GPX3, HILPDA, HIPK2, HLA-DQA1, HLA-DQA2, HS3ST1, HSD17B2, IDO1, IFITM1, IGFBP3, IL6, INSR, IRAK3, KDR, KLK10, KLK11, KLK12, KYNU, LAG3, LCN2, LIF, LTF, LY6E, LYN, MDK, MED24, MMP7, MSMB, MUC4, MUC5B, MUCL1, NHERF2, PDZK1IP1, PI3, PIGR, PLK2, PROM1, PTGES, PTP4A3, RARRES1, RASD1, RDH10, REEP3, RHOV, RIMS1, RPS26, S100A9, S100P, SAA1, SAA2, SAT1, SCGB1A1, SCGB3A1, SERPINA3, SERPINF1, SLC26A2, SLC26A4, SLC4A4, SLC5A5, SLPI, SMIM31, SOD2, SORD, SRD5A3, ST3GAL1, STT3B, TFF3, TFPI2, TGM2, TIMP1, TMC5, TMEM165, TMEM45A, TNFAIP2, TNFSF10, TNIP3, TSPAN8, UBD, VMO1, WFDC2, XBP1, ZG16B
Column: NIHMS1624031-supplement-1624031_Supp_Tab4.xlsx-Cluster_9-Mucous
Caption: SCN7A and glutamate receptor GRIA1 suggest alveolar fibroblasts are excitable cells with glutamatergic input (**Supplementary Table 4**)

Genes (135): AIF1L, AK4, ALDH18A1, ALDH1L1, APIP, AQP5, ATP2A3, ATP6V0E2, AZGP1, BARX2, BPIFA1, BPIFB1, C1orf122, C6orf58, CA2, CAPN12, CCL28, CD24, CDC42EP5, CLDN10, CLU, CRELD2, CRISP3, CST3, CXCL17, CYP4X1, DAP, DEPTOR, DHRS7, DMBT1, EHF, EIF4EBP1, ELAPOR1, ELF5, FAM107B, FAM3D, FDCSP, FKBP11, FKBP2, FRZB, FUOM, GATM, GCNT3, GGTA1, GMDS, GNAS, GPR146, GPT2, HERPUD1, HP, HSD17B2, HTRA1, ID2, KCNN4, LPO, LRRC26, LTF, LYZ, MANSC1, MARCKSL1, MDFIC, MIA, MUC7, NDRG2, NIBAN1, NICOL1, NME4, NPDC1, NR2F2, NUCB2, NUPR1, ODAM, OXR1, P4HB, PABPC1, PADI2, PAIP2B, PDCD4, PHB1, PHGDH, PHLDA1, PIGR, PIP, PKDCC, PLTP, PPP1R16A, PPP1R1B, PRB1, PRB2, PRB3, PRB4, PRDX4, PRH1, PRH2, PRR4, PYCR1, PYGB, RBP7, RPL36, RPS27L, RTN1, S100A1, S100B, SCGB3A1, SEC11C, SEC61B, SELENOM, SERP1, SERPINA3, SFRP1, SH3BGRL2, SLC12A2, SLC13A2, SLC31A1, SLC5A1, SLCO1A2, SLPI, SMCO4, SMR3A, SSR4, STK39, TCN1, TESC, TIMP1, TMED10, TMED3, TMEM123, TMEM213, TNFRSF19, TPD52L1, TPT1, TTYH1, WFDC2, XBP1, ZG16B
Column: NIHMS1624031-supplement-1624031_Supp_Tab4.xlsx-Cluster_10-Serous
Caption: SCN7A and glutamate receptor GRIA1 suggest alveolar fibroblasts are excitable cells with glutamatergic input (**Supplementary Table 4**)

Paper: PMC7704697 (part 5 of 30)
